Gene lists read by software from the paper's tables and supplementary files (Rummagene). Names were converted to human gene symbols, whatever the organism studied; row order is not kept.

Genes (512): ROR2, ST8SIA1, TENT5A, POLR3E, DYNC1LI2, TWF1, WDR77, CDH9, FOXJ3, CEACAM5, ELP4, LAYN, LRRC19, MYBL1, SLC19A1, CFAP184, PHF20L1, PRLR, RPS6KA6, DCAF12, KLF12, SYT1, SPINK13, SIM1, SANBR, PDS5A, STAM, IKBIP, ELF5, ANKIB1, MID1IP1, SLC7A8, SCN2A, KRTAP9-9, USP16, MRPS17, FBXW2, RBMS2, FEZ2, SNX6, NOTCH2, CCR9, RIBC1, PHC3, EPB41L3, ULK2, PIK3C2A, PEX13, SDC2, DENND1B, ZKSCAN5, FAM199X, F3, NMBR, PHLPP1, UBE2A, KIFBP, SYNRG, GTSF1, PDLIM3, MX1, ZXDC, MTPN, NAA30, MEF2D, SLC8A1, SMARCD1, MEF2C, POLI, DENND6A, WBP1L, NAA50, STX6, KPNA1, SLC2A11, SLC39A8, FAM120A, SACS, CCKBR, TIGD7, FKBP5, CAPRIN1, MTSS1, CLEC14A, ALCAM, XPR1, ARHGEF38, C6orf47, ACTR2, SCARB1, UHMK1, SMIM15, PAX9, SNCA, SMAD1, CNOT1, BRPF3, CDC27, PDZD8, ETFRF1, RBPJ, TRABD2B, ELK4, LRRC8B, BFAR, FOXP1, ADAMTS15, PURB, IGF1R, STMN4, ZBTB18, NUDT12, ARMH4, RELCH, DBT, WWTR1, MYH10, MAPK4, LAMB1, MTM1, PAX5, CNOT6L, MDM2, RND3, MCF2L, USP42, DYNLRB2, SREK1, USP15, FBXW7, ABI2, ELL3, TRDMT1, ABCD4, NAIF1, PSD2, PEX16, GPX8, GET1, RTL4, MANBAL, CRIM1, TMEM64, CFAP161, DLGAP1, SMAP1, RNF34, NEBL, CDK17, PPP1R9A, UBR5, LIX1, CAB39, KCNC1, CREBZF, PTBP2, GTPBP8, SV2B, MAEL, SIAH1, LYPD6, ARHGAP44, MYO5B, PSIP1, ZNF365, G3BP1, APPL1, ACSL3, STRAP, KLRD1, ATP1B1, FOXO1, TMEM178B, RIF1, FOXO3, CYTIP, FUT9, CDR2, RTL3, FGFR2, SMG6, UBXN1, DESI2, ANO4, VPS39, KLK12, RAD51B, CAPRIN2, CEP41, SLC29A1, PSEN1, VNN1, GAN, FBXO8, TCERG1, ABHD13, HDAC4, RNMT, OTUD4, SCN3A, INPP5B, SLC39A14, NMNAT2, CREBRF, STIM1, ANKS1B, METAP1, NAA35, SOCS5, PAFAH1B1, SPTLC2, BET1L, ABCB1, KL, TRMT61B, NFIC, RRAS2, IL6ST, SLC26A2, LACC1, GABPB1, ARRDC3, ATG7, PCMT1, POLR3G, NFIA, RAB10, RPS6KB1, CXXC4, RERG, MMP16, SOD2, ANAPC10, ZNF391, RBM20, INPP4A, SLC15A4, SELENOI, GUCY1A1, GRM6, EBNA1BP2, DIPK1A, RECK, CLDN8, DTX4, PPDPFL, IL33, RSKR, CD44, CD109, EFNA1, PRKCE, GRIK1, ALDOB, CCDC74B, CSF2, PARD6B, FGF2, GPATCH2, KDM4E, TSPAN7, CD83, ARMCX2, ATP7A, PAPOLB, FHL1, SETBP1, SRP54, CYB5A, SLC24A2, ARFIP1, RASEF, ADGRB3, IGSF21, DMD, TSHZ3, ACVR2A, HAL, ATP10D, HARBI1, ECT2, SLC11A2, POLDIP2, CLSTN1, POU2F1, PARP1, HIPK2, ZNF500, NAMPT, RCN2, INHBB, PWP1, LPXN, SLC39A1, ATF2, GALNT18, TBC1D17, GPR155, RUBCNL, HAUS6, DDHD2, DDI1, C18orf54, PITPNA, APC, RAB8B, PDE4D, ZEB2, GXYLT1, PRSS12, MRPS18A, ANKS6, SP3, HHEX, HMGCS1, RAP1GAP2, ATP2B1, CSPG5, WASL, STKLD1, DSCAML1, LRRC34, PKNOX1, NFIB, RHOB, FZD4, ANKRD10, OLFM1, ARMCX1, CEP72, FUBP3, USP40, ICE2, TBC1D12, SLC10A2, RAP2A, RNF145, C5orf34, PAX6, STK39, SLC35G2, MBNL1, CBLB, DUSP10, FAM13C, RBFOX2, TMEM170A, DNAJB13, BRMS1L, SORBS1, TBC1D10A, LSM8, NUTF2, LYZL6, NPY1R, BRINP1, PLXNB1, ANKRD40, ADCY7, GALNT7, ERO1B, PELI1, C6orf136, CSNK1A1, CTSV, ASXL3, KAT6A, CCDC74A, DTNA, HLF, ATXN7L1, CDH12, HIKESHI, TGFBR3, TNIK, C1orf162, JADE3, EFCAB13, PDS5B, ZZZ3, SYAP1, ZBTB40, KMT2C, MINDY3, PIK3CA, LMO2, TUBA1B, PHIP, PTPN2, ZNF706, ZBTB26, CFAP44, SH2B3, ERC1, MRTFB, PALS1, RSBN1L, SPATA13, SLC37A3, PRDM1, CBX5, GARRE1, PPARA, DCUN1D3, SLC16A14, KLHL14, JAKMIP2, RABGAP1L, C21orf91, HSP90B1, DENND5B, IFIH1, TAOK3, LYRM4, SLC9A7, LELP1, RUBCN, RASSF6, HOOK1, TRIM37, NXF1, SLC23A2, NXPE3, TP53, SPRED1, DDIT4, SLC4A4, ACTA1, KRTAP9-4, COL8A1, CBFB, WDR43, TMEM41A, G0S2, UBR1, DAG1, RASA1, TAS2R20, SLC9A2, TMEM130, ZCCHC14, SP1, NLRP3, ANKRD17, HAPLN1, CENPN, LETMD1, UBE2W, INO80D, COPS2, VCPIP1, PCNX1, RWDD4, GLI3, RALA, KLHL42, FBXO48, KPNA3, ALS2CL, SCAF8, PKP4, GDPD1, UNC5D, MAP1B, CRYBG1, SH3YL1, LCORL, ICAM1, PKN2, PURA, ARID1A, KCNS3, GOLGA1, ARL13B, CNEP1R1, PLD5, PRKCB, ZNF772, MDK, ZBTB42, ITPR3, STX7, GMFB, NUP210, TMEM143, KCTD9, ATP5IF1, RBSN, SYNCRIP, GPR34, GPM6B, SYT11, FAT1, CSNK1A1L, KLHDC10, RNF14, THOC3, NDNF, GBP7, PRSS57, SLC25A32, CNST, TRIM14, OTULINL, MYO1B, STMN1, CNOT2, MPZ, PKD2L2, CALML4, PLEKHH1, RNF168
Column: Table2.xlsx-Table_S2-Supplemental_Table_S2_Predicted_mRNA_Targets_of_miR-223-3p_and_miR-1285

Genes (411): GLIPR1, TMEM170A, TBC1D17, ZBTB41, TMEM178B, AEBP2, ZFHX3, SYNCRIP, FBXO28, PHKG2, ATP10D, ULK2, GFPT1, GARRE1, G3BP1, MEF2C, PROKR2, MFSD6, TRPV2, ZCCHC14, LRRC40, STIM1, ZFP3, KPNA3, C17orf75, RYBP, NUTF2, STK39, ADCYAP1, PURA, EYA3, KCNMB4, CNOT2, SLC4A4, ATG7, MPZ, SCN1A, PRR14L, GABPB2, FAT1, ZZZ3, RPS15A, ZXDB, ZC3H6, AGO3, PDPK1, POMP, SPPL2A, ZSCAN12, ZXDA, ERC1, SCARB1, GPR155, SELENOT, USP6NL, MSMO1, FNBP1L, CARM1, SLC35F1, FOXO1, VHL, NLRP3, KLF7, KIAA1755, TSPAN5, NAA50, NF2, KANSL1L, RGS9BP, AGMO, ENPP5, POU2F1, FRMD4A, FOXO3, SEPTIN4, TENT5C, KBTBD6, NLE1, SDC2, ARMCX1, MAFB, ZBTB18, KLF12, RBPJ, CYTIP, TOP2B, ANKRD17, SPATA13, VPS39, MYCBP, NFIA, LIF, TSHZ3, JMY, SRSF10, CNDP1, USP42, TNRC6B, EMSY, PRKACB, KIF4A, METAP1, CREBZF, WDR77, CBLB, TGFBR2, IGF1R, ZBTB4, WDR26, IFNLR1, SP3, EBF3, RIMS3, TBC1D15, SHOX2, CALML4, CCDC85C, MEF2D, ST8SIA3, SCAF8, ZBTB40, HNMT, RNF217, VTI1A, LRP12, XPR1, PRDM1, OPCML, POLR3E, SCN2A, TNNI3K, RBMS2, TCERG1, GRAMD4, GALNT18, ELP4, MTSS1, TAOK3, SETBP1, SLC23A2, GPR22, EPOR, TBC1D4, SLC39A1, SLC24A2, MYBL1, FBXL4, ZEB1, TET3, PCDH12, ATP1B1, WDR62, DESI2, FHIP2A, NUP210, FUBP3, ATXN7L1, CHUK, TRMT2B, LELP1, ARMC1, RHOB, GRHPR, RCN2, PKNOX1, ZBTB10, ZNF706, PFKFB3, SLC25A32, VXN, CSPG5, ATL2, SPRED1, HSP90B1, LONP2, PHLPP1, MBOAT2, HMGCS1, ARID1A, NDNF, MBNL1, PLEKHH1, PSD3, SNX24, PDE4D, FBXO30, IL6ST, CBX5, GLUL, E2F1, USP16, DNAJB13, DENND5B, COPS8, TMC5, MAP4, NFIB, SMARCD1, FPGT-TNNI3K, ZNF207, RRAS2, MARCHF3, ARPC5L, ZSWIM7, FDX2, ACTRT3, RBBP4, HHEX, PURB, ABHD13, SESN3, MCMBP, RUBCN, NUDT3, TENT4B, NRXN3, TIAL1, LHX8, KAT6A, DOCK2, CCNT2, DNAJC6, BRPF3, FZD4, GNA13, SNCA, SRGAP3, MBNL3, NXF1, PSMA5, LAYN, F3, PDE3B, MMP16, MAT2B, SCN3A, ZNF395, CTSV, LACC1, GON7, ERO1B, RELCH, RNF145, PIK3C2A, MGA, MOSPD1, FBXW7, CLPB, RGS1, NOVA2, SLCO1A2, COPS2, QTMAN, RSBN1L, SACK1D, CAND1, WBP1L, RWDD1, CLSTN1, CDK17, HEY2, WDR7, OTUD4, PHF19, PDZD11, SH3D19, NDP, ST3GAL1, PLEKHA3, HLF, PTBP2, RASSF4, PRKCE, HIPK2, PAX6, TENT5A, SEPTIN8, MSI2, SRP19, ZNF507, SLC8A1, SORBS1, ANKFY1, ELL2, C18orf54, ATP7A, PLCE1, INPP5B, RBM20, EIF5B, PHIP, NCOA1, NRF1, CNOT1, NFASC, GTPBP8, SIAH1, UBE2A, SECISBP2L, FAM199X, PHF20L1, VAV3, PDS5A, SEPTIN6, BRINP3, PPP1R15A, ELF2, RNF4, PEX16, LRMDA, UQCC1, RUBCNL, FOXP1, ABCG4, XKR6, PLAGL2, CCDC149, TSLIG3A, ACSL3, DCUN1D3, RAB8B, BRMS1L, ECT2, SOX11, UCP3, AKAP1, TXLNG, PA2G4, SGMS2, PDS5B, CRIM1, SYAP1, ELK4, ITPR3, ACVR2A, GPM6B, CEP41, SRPK2, TMEM47, MMP19, MAP2K6, GTSF1, CSNK1G1, PKP4, POLR1C, TWIST1, WASL, TGFBR3, SMOC1, RNF34, KLK15, TMEM64, SOX6, STYX, RC3H1, CPEB3, SP1, ZIC1, UBXN1, VMP1, CDYL, MYH10, NFIC, RALGPS2, RAP2A, APOBEC4, RASA1, RFTN2, SSRP1, ABI2, WDR43, APC, VAMP2, RPS6KB1, UBE2W, U2SURP, ARPP19, FAM168A, EPSTI1, LYPD6, INPP4A, TMED7, SREK1, LRRC19, MAP1B, FBXO8, TSC22D1, SH2B3, PTS, AIFM1, HDAC4, SLC37A3, PFN2, CTNNA2, ADGRB3, FGFR2, RERG, MID1IP1, EIF4E3, NUCKS1, LMO2, CCT3, KMT2C, RAB10, ZFX, SPTLC2, ATP2B1, UHMK1, PAX5, MTMR2, RORB
Column: Table2.xlsx-Table_S2-Unnamed_1

Genes (729): MDM2, KLHL14, KLF12, SLC35F1, STX6, ADAMTS15, SIAH1, RASSF4, PKN2, INPP4A, CCT3, PLCE1, KRTAP9-4, NLRP3, E2F1, CCDC74B, FGFR2, PURB, ASXL3, USP16, RBM20, SCN2A, RELCH, VTI1A, APPL1, SDC2, GABPB1, ELF5, SACS, COPS8, SMIM15, KRTAP9-9, MTPN, CRYBG1, PHF19, STKLD1, ZNF207, SP3, ALS2CL, BRMS1L, LMO2, RRAS2, FAM168A, ANKRD40, FOXJ3, FBXO28, DBT, UBE2A, IKBIP, ANKS6, BRPF3, LRRC19, AEBP2, TNNI3K, GUCY1A1, TAOK3, SYT1, CTNNA2, PEX13, RGS1, VXN, DOCK2, OPCML, PPARA, CALML4, MRPS17, FOXO3, DDI1, KCNC1, PLXNB1, ZBTB26, KIFBP, GBP7, ATF2, DENND6A, VNN1, WDR7, LRRC8B, ZBTB40, GRM6, RBFOX2, F3, POU2F1, DESI2, QTMAN, FUT9, PDS5A, HNMT, SGMS2, GAN, ANKIB1, ERC1, FEZ2, MEF2C, AIFM1, CNEP1R1, STRAP, HIPK2, TCERG1, TBC1D10A, PSD2, LSM8, SH2B3, PHC3, ACSL3, MPZ, ACTR2, SLC10A2, GMFB, DCAF12, JADE3, TRIM37, SLC4A4, NOVA2, COPS2, SRGAP3, RAP2A, SYAP1, SCN3A, ULK2, ADGRB3, CCR9, CFAP184, UBR1, ANO4, PROKR2, JMY, MX1, APOBEC4, PAPOLB, MTM1, DSCAML1, PDS5B, LACC1, BET1L, PDLIM3, ZFP3, FHIP2A, KL, TMEM41A, NAA30, CPEB3, ARMCX2, TRDMT1, ST8SIA3, SOCS5, STIM1, CAPRIN2, RASSF6, DENND5B, PTBP2, SPINK13, DUSP10, CBLB, CXXC4, RAP1GAP2, STMN1, WDR77, CAPRIN1, SLC23A2, TRPV2, LPXN, SYT11, RPS6KB1, MFSD6, ZNF772, SNX24, LRP12, RBMS2, MRTFB, ARID1A, DYNLRB2, CREBZF, LHX8, VPS39, SNCA, TSC22D1, CBFB, LAYN, CSNK1G1, CSPG5, JAKMIP2, GFPT1, CRIM1, EPB41L3, RPS15A, HDAC4, THOC3, GNA13, ARL13B, GPX8, TNIK, ARMC1, NUP210, TMEM143, PDPK1, MARCHF3, UBE2W, SOD2, PFN2, RIMS3, CNOT1, KIAA1755, TBC1D17, ABI2, GXYLT1, CDK17, HAPLN1, BRINP1, RC3H1, SLC29A1, ABHD13, PSMA5, DYNC1LI2, PTPN2, DDHD2, TBC1D15, CREBRF, GALNT7, MYBL1, MBOAT2, XKR6, AGO3, COL8A1, TRMT61B, HAUS6, NUTF2, NF2, FGF2, PSIP1, NFASC, ZEB2, WBP1L, SSRP1, ETFRF1, ALCAM, ROR2, GRAMD4, PLAGL2, CFAP44, GARRE1, MAP1B, TAS2R20, SLC37A3, SLC25A32, SLC26A2, MYCBP, DNAJC6, LAMB1, RTL4, ENPP5, TMEM178B, NDNF, PITPNA, STX7, C21orf91, SELENOT, MCF2L, ZKSCAN5, HARBI1, PHLPP1, KANSL1L, ZSCAN12, SPPL2A, ELP4, KPNA3, AGMO, NCOA1, TSLIG3A, TUBA1B, TRMT2B, GTSF1, LIX1, UHMK1, KLF7, SETBP1, ZZZ3, LRMDA, TMC5, FHL1, DTNA, CDH9, INHBB, RALA, FAT1, GPM6B, CNOT2, MYH10, RNF4, SLC16A14, IL33, PKD2L2, CSF2, TENT5A, SLC39A1, DIPK1A, RABGAP1L, EIF5B, PRDM1, CCDC74A, SCN1A, SLC39A14, LYRM4, ATP10D, SNX6, C17orf75, ANKS1B, NRF1, MAP4, RNF145, ZEB1, KCNS3, PTS, CLDN8, TMEM47, KLK15, ARHGEF38, RAD51B, INO80D, GABPB2, NFIA, PARP1, RCN2, PKP4, RNF34, MSI2, RYBP, SPTLC2, NAA35, ELL2, CNOT6L, SESN3, ZFHX3, IGF1R, NUCKS1, SLC9A7, TMEM130, RFTN2, STK39, BFAR, ZCCHC14, RSBN1L, EBNA1BP2, TMED7, WDR62, SLC2A11, CSNK1A1L, ZNF391, NLE1, TBC1D4, NXF1, CEACAM5, IFNLR1, SRPK2, GRHPR, FOXP1, PEX16, RIF1, RWDD4, RNF217, GET1, FRMD4A, TOP2B, PAX6, CFAP161, MAT2B, FBXL4, SP1, MYO1B, GRIK1, ZBTB41, XPR1, NRXN3, CD44, RWDD1, MTMR2, ADCYAP1, GPATCH2, KLHDC10, C6orf47, VHL, CDYL, MEF2D, LYPD6, TRIM14, FBXO30, ARPC5L, MSMO1, DENND1B, POLI, PHIP, EMSY, PDZD11, POLR1C, ICAM1, RUBCNL, ZXDB, PWP1, PRKCE, TIGD7, PARD6B, ACVR2A, NAA50, SLC39A8, HSP90B1, TWF1, FPGT-TNNI3K, OTULINL, WDR26, POLR3G, TIAL1, ARPP19, SRP19, TENT4B, USP6NL, GLUL, RIBC1, ZNF365, CAB39, ELF2, SORBS1, UCP3, SMARCD1, ADCY7, INPP5B, ZNF395, ARMCX1, ITPR3, MRPS18A, UQCC1, WASL, ZFX, ABCD4, STMN4, HLF, PIK3C2A, CEP72, ATP5IF1, EPOR, G0S2, FBXW2, FDX2, SEPTIN6, C6orf136, TGFBR2, SLC35G2, SEPTIN4, GALNT18, EIF4E3, ATL2, SH3YL1, NDP, PKNOX1, RBSN, ELK4, EPSTI1, DMD, PRKCB, MINDY3, PELI1, TGFBR3, PLEKHH1, CCNT2, NMNAT2, UBXN1, METAP1, TRABD2B, TSPAN7, TMEM64, ATXN7L1, HIKESHI, RASEF, GLI3, CLSTN1, ERO1B, CHUK, USP15, HAL, NPY1R, CNDP1, MANBAL, SLC24A2, LRRC34, BRINP3, LONP2, SLC11A2, IFIH1, PALS1, ST8SIA1, SLC19A1, VCPIP1, PPP1R15A, C18orf54, CCKBR, SECISBP2L, POLDIP2, SELENOI, HHEX, OTUD4, GOLGA1, PDZD8, ATP7A, UBR5, CDR2, SCAF8, LIF, MAP2K6, KBTBD6, FOXO1, MDK, FBXO8, APC, ABCB1, PSD3, CCDC85C, TBC1D12, CCDC149, C1orf162, MAEL, ZXDA, NUDT12, OLFM1, KLHL42, DDIT4, MMP19, ACTA1, RECK, GPR155, ZNF706, LELP1, NAIF1, ATP2B1, RPS6KA6, SREK1, SOX11, MCMBP, PCMT1, SYNRG, LCORL, HMGCS1, SACK1D, CEP41, VAV3, HOOK1, KPNA1, PRLR, SIM1, DAG1, ZBTB10, SLC15A4, CAND1, G3BP1, MYO5B, ABCG4, HEY2, RTL3, ZIC1, PDE3B, KCTD9, SMAP1, NOTCH2, PLEKHA3, KDM4E, CNST, SYNCRIP, SHOX2, RNF14, WWTR1, RAB10, LRRC40, KLK12, RND3, RALGPS2, PPP1R9A, CLPB, DLGAP1, MBNL1, CLEC14A, ANAPC10, MMP16, PURA, U2SURP, USP42, ZC3H6, CENPN, LYZL6, PRR14L, ICE2, SANBR, FBXW7, ANKRD10, STYX, CDH12, MID1IP1, KLRD1, RBBP4, RERG, CYTIP, DCUN1D3, FNBP1L, ZNF507, SV2B, SEPTIN8, GDPD1, PHKG2, VMP1, FZD4, MAFB, RNF168, C5orf34, ZBTB42, MOSPD1, POLR3E, EFCAB13, TMEM170A, STAM, RAB8B, MTSS1, EYA3, TWIST1, RUBCN, TNRC6B, IL6ST, RHOB, ELL3, AKAP1, RSKR, CD109, PRSS57, FUBP3, TSPAN5, KAT6A, ARFIP1, WDR43, DTX4, CARM1, PIK3CA, POMP, PRSS12, ECT2, GLIPR1, PCNX1, SPATA13, TXLNG, MGA, NFIC, IGSF21, TSHZ3, RGS9BP, RBPJ, SLC7A8, FAM120A, SRP54, USP40, PLD5, SMAD1, NAMPT, ZSWIM7, SLC8A1, MBNL3, ANKRD17, ZBTB4, RNMT, SCARB1, UNC5D, SH3D19, TENT5C, NFIB, EBF3, ARMH4, KCNMB4, PAFAH1B1, PPDPFL, RASA1, ARRDC3, KIF4A, FBXO48, TP53, FKBP5, TET3, SOX6, CSNK1A1, SMG6, CYB5A, CTSV, PRKACB, GON7, GPR34, CD83, KMT2C, PHF20L1, CDC27, NXPE3, NUDT3, ARHGAP44, GTPBP8, ACTRT3, DNAJB13, EFNA1, RORB, PAX9, ZNF500, SMOC1, VAMP2, NMBR, SLC9A2, GPR22, CBX5, ZXDC, MAPK4, PSEN1, ALDOB, LETMD1, ZBTB18, ATG7, FAM199X, SRSF10, NEBL, ST3GAL1, ATP1B1, ANKFY1, FAM13C, PAX5, SLCO1A2, PCDH12, PDE4D, SPRED1, PFKFB3, PA2G4
Column: Table2.xlsx-Table_S2-Unnamed_2

Genes (15): RGS1, ARPC5L, SOCS5, CCR9, RRAS2, PDPK1, ACTA1, PRKCB, CHUK, PRKACB, MYH10, PLCE1, PRKCE, PIK3CA, ITPR3
Column: Table2.xlsx-Table_S2-Unnamed_3

Genes (345): GPBP1L1, PDE12, PDCD6IP, IER3IP1, IL20, IL36RN, MSI2, ZNF600, KANSL1L, TMLHE, C8orf58, SLC25A36, TBXT, VPS37A, PEA15, CNN2, UBE4B, MTREX, POM121C, GLCE, TGIF1, DIRAS2, FRAS1, LARP1B, ZNF431, PPP4R3B, SULT1A1, ANKRD17, KRT222, PNP, CA8, AEBP2, PRIMPOL, SNRK, NIM1K, PGBD2, DGKH, HMCN1, PUS7L, AASDH, RNF138, RELCH, NTRK2, SLC5A3, RNASEH1, HDAC9, CHRND, SLC35E3, SNAP25, SMIM17, LGR5, COL1A2, MAP1B, SMC1A, PTER, PYGB, ZNF106, FBXL17, HTR2C, BTBD10, EIF5AL1, SCLT1, MTRFR, CREBRF, ZNF699, KMT5B, WSB2, PLK2, NOTCH2, RHOT1, SNX10, ZNF664, CTSO, PIWIL1, TCF20, DBT, CHCHD3, GTF3C4, MOB4, ELOVL6, LMCD1, HNMT, ZNF618, CPED1, PIGR, SCP2, ZNF20, DMBX1, ACBD3, CDY1, AMMECR1L, EARS2, LAMP3, CHMP1B, WAC, GOLGA8N, CD83, SLC16A7, MBL2, F5, PKDREJ, SV2B, BZW1, PSMD2, ERG, PLEK, ZFR, UQCC1, GOLGA8M, STYX, ARHGEF7, ARHGEF38, PTPRN2, SMIM21, SLC16A1, SSBP3, GALK2, PAK3, CCSAP, TBR1, TM2D1, TTLL2, RAB1A, AGFG1, FJX1, UBXN7, LRP2BP, NMNAT2, RAB6C, HPGD, TTC39A, RPS6KA3, CYFIP1, RFX3, DNMT3A, PCDH7, MAGEA4, ATAT1, ITGB8, PDE4D, CCNE2, CSK, SLC6A11, RNMT, PLEKHF2, TMEM170A, GOLGA8J, MOB1B, VPS13B, DAZAP1, LMOD2, PTPN14, PAK2, KCNJ16, RASSF10, GTF2B, SEC61A1, EPM2A, BBS9, APOOL, DZIP3, METTL1, SLC7A11, REPS1, PPP2R1B, ATAD1, ROPN1B, APOLD1, USP48, C18orf63, PAK1, INO80, CPSF6, TWIST2, ZBTB20, ZNF37A, CTSC, SGCB, TMEM184B, ZNF483, MED6, CTNND2, NLK, GOLGA8K, CDK14, ALG2, ZNF709, NFATC4, TAFA1, TRABD2B, GLS, METTL13, TNFSF4, ZNF326, POU3F1, LRRC32, TUBGCP3, EDA, TBX18, SCAF11, TXK, EBI3, SLC45A2, TRAPPC6B, N4BP2L1, ZER1, SOX6, SH3RF1, FBXO30, ABRAXAS2, PDE5A, SPTY2D1, NAA15, CSMD3, ATXN1L, PGRMC1, AFP, ACBD5, CHD9, GOPC, ASTN2, STAM2, SLC17A6, NEMP1, PAX5, SPOCK1, MCTP2, PCNX1, LEPROTL1, BCL2, LGALS8, BBOX1, TMEM95, LSM8, ZNF677, CA12, ZNF557, USF3, DRAM1, USP50, TANC2, ARL13B, CYP51A1, TRPS1, UNC5D, FLVCR1, ANKRD44, SFRP2, POM121, MAP9, RUVBL1, MAPK6, NIPSNAP3B, MAGEB10, ANGEL1, TFRC, FZD3, HDAC1, GDA, CASP2, IGFL1, SPCS1, PDK3, FBXO45, ZNF808, ZNF311, CDC5L, EXOSC3, SPAG9, ZNF814, NFAT5, ZNF816, CEP112, RAD51B, FASTKD2, ZNF652, CGA, STON2, C10orf88, NWD1, GLOD4, CGGBP1, FUT9, PLCB1, ELAVL2, DUXA, PRELID2, ADGRG2, TMEM265, PPP2R2A, C14orf180, PAQR8, TIA1, ZKSCAN4, CDK15, ZNF84, LMX1A, TEX30, ATG10, CNTN3, S100A7A, GOLGA8O, KCTD6, PFN2, SEC23IP, ZC3H11D, HSCB, GPR75-ASB3, CAPN2, SMIM15, CD58, NEO1, HAS3, SYTL5, MARCKS, ZNF578, RFX7, ECT2, MFAP3L, EIF4H, VPS13C, RPS23, ASB3, FAR1, ZNF454, FAM24B, LIN28A, AKAP7, TMEM35A, EPC1, GOLGA8A, P2RY1, PHF21B, ERCC6L2, CDK20, PPM1B, CCDC28A, TRIM4, PLCE1, NLRP4, GOLGA8R, GOLGA8H, HRH1, CEBPG, SORL1
Column: Table2.xlsx-Table_S2-Unnamed_5

Genes (44): GNG4, PLCB1, ITGA4, NRAS, PDK1, PAK1, NFATC4, ARRB1, TEP1, FPR3, GNG10, PLA2G4A, ARPC3, CAMK2A, PLCE1, PAK4, PAK3, CCR1, PAK6, ROCK1, SOCS7, CASK, JAK2, NFATC3, PTK2B, XCR1, MYLK3, SOCS6, REL, SOCS5, RGS17, PAK2, PTGS1, ACTBL2, FPR2, ARPC2, PLCL1, AKT1, AKT3, MAPK1, KRAS, FPR1, NFAT5, GNG12
Column: Table2.xlsx-Table_S2-Unnamed_8

Genes (221): ABHD13, RYBP, NOVA2, PTBP2, TRABD2B, RCN2, SDC2, CLDN8, PURA, TWIST1, SLC8A1, INHBB, ZBTB26, CTSV, NAA30, PLD5, MSI2, POLR3G, SESN3, RWDD1, HOOK1, AGO3, RALGPS2, PFN2, LRP12, PLCE1, NRXN3, SANBR, CREBZF, STX7, SYT11, HNMT, ZKSCAN5, MYO5B, ADAMTS15, NAA35, CBLB, POU2F1, ALCAM, RAP2A, CYTIP, MMP16, PCNX1, LETMD1, SPTLC2, PHIP, PHC3, CNOT6L, MGA, UBE2W, ARMCX1, SLC11A2, RAD51B, TRMT2B, DMD, KANSL1L, HAUS6, PDE4D, DBT, MBNL3, ATP10D, SGMS2, SLCO1A2, ST8SIA3, MAP1B, U2SURP, TMED7, EIF4E3, ZZZ3, PHF19, NAA50, ULK2, TBC1D15, STX6, CSNK1A1, ABCD4, CD109, LRRC40, RNMT, ARHGEF38, LYPD6, SMIM15, SLC7A8, APC, TENT5A, F3, MAP2K6, ACTRT3, ST3GAL1, ZBTB40, ELF5, GMFB, TIAL1, FAM168A, FBXO30, ANKS6, DESI2, CCDC85C, HIPK2, KLHL14, SRP19, SYT1, SYNRG, ZCCHC14, ROR2, CXXC4, RPS6KA6, SV2B, STYX, SP1, SLC25A32, MBOAT2, SOD2, INO80D, DYNC1LI2, ZNF207, KCNMB4, ARL13B, KCTD9, GLUL, FKBP5, CD83, PPP1R9A, ATP2B1, TGFBR2, PAFAH1B1, SOX6, POMP, GARRE1, TNIK, MARCHF3, USP6NL, JAKMIP2, PAPOLB, XPR1, NFIB, NFASC, PAX5, UNC5D, ZFHX3, CLPB, SPPL2A, SPRED1, TSLIG3A, SLC23A2, LPXN, GPATCH2, SLC4A4, TRPV2, ENPP5, MEF2C, ZIC1, ZBTB10, PKP4, AEBP2, PCDH12, PSIP1, SLC24A2, TMEM170A, ECT2, CDYL, SOCS5, TNRC6B, LSM8, ACTR2, RASSF6, QTMAN, SP3, PDE3B, FBXW2, SLC39A14, KLF12, PPP1R15A, RELCH, PAX9, FBXL4, LIX1, UHMK1, FAM199X, ASXL3, PKNOX1, NMNAT2, SNX24, ZBTB4, GABPB2, RABGAP1L, PTPN2, CREBRF, ZBTB42, ZEB2, SLC9A2, SYAP1, SECISBP2L, CCDC149, MAT2B, CPEB3, NFIA, ZFX, FUT9, CNOT2, HMGCS1, SACK1D, FGF2, NDNF, NOTCH2, DENND5B, AKAP1, CSNK1A1L, SIM1, TENT5C, ZNF500, MAFB, UQCC1, DAG1, G3BP1, ANKRD17, FNBP1L, MTPN, ABI2, SNCA, BFAR
Column: Table2.xlsx-Table_S2-Unnamed_10

Paper: PMC12727609
